Paper: PMC9636038
Source: Rummagene, which extracts columns of genes from supplementary tables. Genes are given as human symbols even where the study used another organism, and not in the table's order.

Column: mmc3.xlsx-Somatic_mutations-Gene
Caption: A median of 728 unique somatic substitutions and 44 indels were identified per tumor (**Table S2**)  Table S2. Somatic mutations called across all samples, related to Figure 1
Genes (2383): A1CF, AAK1, AASDHPPT, AASS, ABCA12, ABCA13, ABCA2, ABCB1, ABCB11, ABCB9, ABCC1, ABCC9, ABHD17A, ABI3BP, ABLIM1, ABTB2, ACAA2, ACACA, ACACB, ACER1, ACER3, ACOT12, ACOT7, ACOXL, ACSL1, ACSL4, ACSL5, ACSM2A, ACSM6, ACTB, ACTN1, ACVR1, ADAM12, ADAM19, ADAM22, ADAMTS12, ADAMTS17, ADAMTS18, ADAMTS19, ADAMTS2, ADARB2, ADAT1, ADCY1, ADCY2, ADD2, ADD3, ADGRA1, ADGRA3, ADGRB1, ADGRB3, ADGRF4, ADGRG3, ADGRG4, ADGRG7, ADGRL2, ADGRL3, ADGRV1, ADI1, ADIPOR2, ADK, ADNP2, AFDN, AFF2, AFP, AGAP1, AGAP6, AGBL1, AGBL4, AGO2, AGPAT4, AGPS, AGXT2, AHNAK, AHR, AHRR, AICDA, AIG1, AJAP1, AK5, AK7, AK9, AKAIN1, AKAP13, AKAP7, AKAP8, AKNAD1, AKT1S1, AKT3, ALCAM, ALDH18A1, ALDH1A1, ALG14, ALK, ALOX12, ALOX5, ALPK1, ALPK3, AMBRA1, AMOT, AMPD3, AMPH, AMY2A, ANGEL1, ANK2, ANK3, ANKAR, ANKH, ANKHD1, ANKRD10, ANKRD12, ANKRD22, ANKRD30A, ANKS1A, ANKS1B, ANO2, ANO3, ANOS1, ANXA6, AOAH, AP1G1, APBA2, API5, APOA1, APOBEC3F, APOBEC3G, APOLD1, APP, AQP2, AQP4, AQR, ARB2A, ARFGAP3, ARFGEF1, ARFGEF3, ARHGAP15, ARHGAP17, ARHGAP24, ARHGAP26, ARHGAP39, ARHGAP5, ARHGAP6, ARHGEF12, ARHGEF15, ARHGEF17, ARHGEF26, ARHGEF28, ARHGEF3, ARHGEF35, ARHGEF7, ARID1B, ARID4B, ARID5A, ARID5B, ARL11, ARL17B, ARL3, ARMC1, ARMC8, ARMC9, ARMCX2, ARNT2, ARVCF, ASAP1, ASAP2, ASH2L, ASIC2, ASPM, ASTN2, ASXL2, ATAD2B, ATG10, ATG101, ATP10B, ATP11C, ATP13A4, ATP13A5, ATP1A2, ATP2B2, ATP2B3, ATP4A, ATP5MJ, ATP6V0D2, ATP8A2, ATP8B1, ATP9B, ATRNL1, ATRX, ATXN1, ATXN10, ATXN1L, AUTS2, AVL9, B3GAT1, B3GNT6, B9D2, BACE2, BACH1, BANK1, BAZ1A, BBS9, BBX, BCAS3, BCAT1, BCKDHB, BCL11A, BCL11B, BDP1, BEND3, BEND4, BEND6, BICDL1, BICRAL, BLOC1S4, BLTP3A, BMERB1, BMP2K, BMP5, BMPER, BMPR1B, BNC2, BOLL, BORCS5, BPHL, BRAT1, BRD2, BRD4, BRINP1, BRINP2, BRINP3, BSN, BTBD1, BTBD19, BTF3L4, BTG4, BUB1, BZW1, C10orf53, C10orf90, C11orf65, C12orf42, C14orf132, C17orf67, C1S, C4BPB, C6, C6orf15, C8orf34, C8orf44-SGK3, C8orf74, CA10, CAAP1, CAB39L, CACNA1A, CACNA1B, CACNA1C, CACNA1D, CACNA1E, CACNA1F, CACNA1S, CACNA2D2, CACNA2D3, CACNA2D4, CACNG7, CAD, CADM2, CADPS, CADPS2, CALCR, CALD1, CALN1, CAMK1D, CAMK2B, CAMK4, CAMKMT, CAND2, CAPN2, CAPN5, CAPSL, CARD11, CARMIL1, CARNS1, CASK, CASP2, CASR, CASZ1, CAV2, CBX2, CCBE1, CCDC102B, CCDC13, CCDC141, CCDC148, CCDC172, CCDC3, CCDC69, CCDC71L, CCDC81, CCM2, CCN4, CCNB3, CCND2, CCNT1, CCSER1, CCT4, CD1A, CD1E, CD200R1, CD209, CD226, CD36, CD44, CD55, CD69, CD81, CD93, CD99, CDC42BPA, CDC5L, CDH1, CDH10, CDH11, CDH12, CDH13, CDH18, CDH19, CDH20, CDH22, CDH23, CDH26, CDH4, CDH7, CDH8, CDK14, CDK15, CDK5RAP2, CDK6, CDKL4, CDKL5, CDKN2C, CDYL, CEBPA, CELF4, CELF6, CELSR1, CENPP, CEP112, CEP128, CEP295, CEP350, CEP41, CERS3, CERS6, CFAP251, CFAP299, CFAP46, CFAP47, CFAP52, CFAP61, CFAP70, CFAP77, CFAP92, CFDP1, CFH, CFTR, CGAS, CGNL1, CHAC1, CHAF1B, CHAT, CHCHD3, CHD9, CHEK2, CHL1, CHMP3, CHMP6, CHN1, CHN2, CHP2, CHRDL1, CHRM3, CHRNA5, CHST10, CHST13, CHST8, CHSY3, CIITA, CIMAP3, CIMIP2C, CISD1, CKMT2, CLCF1, CLCN3, CLDN11, CLDN16, CLDN2, CLEC16A, CLIC4, CLK4, CLMB, CLNK, CLPB, CLPTM1L, CLSTN2, CLTCL1, CLUH, CLVS1, CMAS, CMIP, CMYA5, CNBD1, CNIH3, CNNM1, CNOT10, CNOT2, CNOT4, CNPPD1, CNTD1, CNTLN, CNTN1, CNTN2, CNTN3, CNTN5, CNTN6, CNTNAP2, CNTNAP3, CNTNAP5, COASY, COBL, COBLL1, COG5, COL14A1, COL19A1, COL23A1, COL4A5, COLEC10, COLGALT1, COP1, COPG2, COQ10B, COQ8A, CORIN, COTL1, COX15, COX7B2, CPE, CPEB1, CPEB2, CPEB3, CPLANE1, CPLX1, CPLX2, CPN1, CPNE4, CPNE7, CPNE9, CPQ, CPVL, CRACD, CREB3L2, CREB5, CREG2, CRHR1, CRIP2, CRISPLD1, CRLF2, CROT, CRPPA, CSMD1, CSMD2, CSMD3, CSN1S1, CSNK1E, CSNK1G1, CSRP3, CTBP2, CTC1, CTDSP2, CTIF, CTNNA2, CTNNA3, CTNND2, CTSO, CTU1, CUBN, CUEDC1, CUL4A, CUL5, CUL7, CUZD1, CWC25, CWF19L2, CXCL12, CXCL13, CXCL6, CYB5B, CYB5R1, CYBB, CYFIP2, CYLC2, CYP19A1, CYP2C9, CYP2S1, CYP7B1, CYP8B1, CYRIB, CYSLTR1, DAB1, DAB2IP, DACH1, DACH2, DAO, DAP, DAPK2, DCAF10, DCAF7, DCAF8L2, DCC, DCDC2, DCHS2, DCLK1, DCP2, DCTN5, DCX, DDC, DDI2, DDX10, DDX24, DEFB115, DEGS2, DENND1B, DENND2A, DENND2B, DENND5A, DENND5B, DEPTOR, DESI2, DGKB, DGKD, DGKG, DGKI, DHRS1, DHRS11, DHRS7C, DIAPH2, DIAPH3, DIP2B, DIP2C, DIS3L2, DISC1, DISP1, DKK2, DLC1, DLG2, DLGAP1, DLGAP4, DMD, DMRT3, DMXL2, DNAAF11, DNAAF5, DNAH11, DNAH12, DNAH14, DNAH2, DNAH3, DNAH6, DNAH7, DNAH8, DNAH9, DNAI1, DNAI4, DNAJC27, DNAJC3, DNER, DNM1, DNM3, DOCK2, DOCK3, DOCK5, DOCK8, DOCK9, DOP1B, DORIP1, DPP10, DPP4, DPP6, DPYD, DPYS, DPYSL5, DRC1, DRD2, DROSHA, DSC1, DSCAM, DSCAML1, DSE, DSG2, DSP, DST, DTNA, DTNB, DTWD2, DTX1, DUOX1, DUSP3, DYM, DYNC1I1, DYNC2H1, DYSF, DYTN, E2F7, EBF1, ECT2, EDIL3, EEA1, EEPD1, EFCAB3, EFCAB5, EFCAB9, EFHC2, EFNA5, EGFLAM, EGFR, EHD1, EIF3E, EIF3H, ELAPOR1, ELAVL4, ELF3, ELK3, ELK4, ELL, ELMO1, ELMOD1, ELOVL2, EMC3, EMILIN3, EML2, EML4, EML5, EML6, ENAH, ENC1, ENOX1, ENTHD1, ENTPD1, ENTREP2, EP400, EPB41L1, EPB41L2, EPG5, EPHA10, EPHA4, EPHA5, EPHA6, EPHB1, EPHB2, ERBB4, ERC1, ERC2, ERICH3, ESCO2, ESF1, ESR1, ESRRG, ETV1, ETV6, EXOC4, EXOC6, EXOC6B, EXOSC7, EXT1, EYA1, EYA2, EYA3, EYA4, EYS, F9, FAM117B, FAM120B, FAM153A, FAM156A, FAM168A, FAM171B, FAM178B, FAM184B, FAM185A, FAM193A, FAM20C, FAM220A, FAM222A, FAM229B, FAM47A, FAM47E-STBD1, FAM89A, FANCA, FANCE, FAR1, FARP1, FARS2, FAT1, FAT3, FAT4, FBH1, FBLN2, FBN1, FBN2, FBP2, FBXL17, FBXL19, FBXL20, FBXL4, FBXL5, FBXL7, FBXO11, FBXO34, FBXO4, FBXO46, FBXO9, FBXW7, FBXW8, FCAR, FCHSD2, FCN2, FCRL1, FCRL5, FER, FER1L6, FGD3, FGF12, FGF13, FGGY, FGL1, FHIP2A, FHIT, FIBCD1, FIGNL1, FILIP1, FILIP1L, FKTN, FLNC, FLT1, FMN1, FMN2, FNDC3A, FNIP1, FOXO3, FOXP2, FPR3, FREM2, FRMD3, FRMD4A, FRMD4B, FRMD5, FRMPD1, FRMPD4, FRRS1L, FRY, FSD2, FSHR, FSTL5, FTO, FUT9, FYN, FZD1, FZD3, GAB1, GAB3, GABBR2, GABPB1, GABRA1, GABRA2, GABRA3, GABRA5, GABRB1, GABRB2, GABRB3, GABRG3, GABRQ, GAD1, GADL1, GAGE10, GAL, GALNT12, GALNT13, GALNT14, GALNT17, GALNT2, GALNT9, GALNTL6, GALP, GAP43, GAREM1, GARIN1B, GARNL3, GAS2, GATA3, GATA4, GATAD1, GBF1, GBX1, GCN1, GCNT1, GCNT2, GDAP1L1, GDF11, GDPD4, GFOD1, GFRA1, GFRA2, GIMAP8, GIPR, GJA3, GJC1, GJD4, GLDN, GLI2, GLI3, GLIPR1L2, GLIS1, GLIS3, GLOD5, GLP2R, GLRA2, GMDS, GMEB2, GNA14, GNAO1, GNAS, GNB5, GNG12, GNG2, GNG7, GOLGA3, GOLPH3L, GPA33, GPATCH11, GPBP1, GPC5, GPC6, GPD1L, GPD2, GPHN, GPM6B, GPR137C, GPR141, GPR149, GPR156, GPR158, GPR176, GPR31, GPSM1, GPSM2, GRB10, GRB14, GREB1, GREB1L, GRHL2, GRHPR, GRID1, GRID2, GRIK2, GRIK3, GRIK4, GRIN2A, GRIN2B, GRIN3A, GRK1, GRK4, GRM3, GRM7, GRM8, GRSF1, GSE1, GSG1L, GSK3B, GSTO2, GTF3C6, GTSF1, GUCY1A2, GUCY2C, GULP1, GYS2, GZF1, H2AC6, HABP2, HABP4, HAS3, HBG2, HCFC2, HCN1, HDAC4, HDAC7, HDAC8, HDAC9, HEATR4, HEATR5A, HECW1, HELZ, HENMT1, HEPACAM2, HERC2, HES7, HEYL, HHAT, HIBADH, HID1, HIP1, HIVEP1, HK1, HK2, HMBOX1, HMCN1, HMGN5, HMGXB4, HNRNPD, HOOK3, HOPX, HOXD3, HPF1, HPRT1, HPSE2, HRH1, HS3ST4, HS3ST5, HS6ST1, HS6ST3, HSD17B1, HSD17B4, HSPA6, HTR2A, HTR4, HTR7, HTRA3, HTT, HUNK, HYCC2, IDS, IFIT3, IFNAR2, IFNE, IFT172, IFT52, IFT56, IGBP1, IGDCC3, IGF1, IGF1R, IGFBP3, IGFN1, IGSF11, IKBKB, IKZF1, IL12RB2, IL13RA1, IL16, IL17RD, IL1RAP, IL1RAPL1, IL1RAPL2, IL5RA, IMMP2L, IMPDH1, ING5, INHBA, INPP5A, INPP5D, INSC, INSYN2A, INTS2, INTS3, INVS, IP6K2, IPO4, IQCB1, IQCE, IQCF1, IQCJ-SCHIP1, IQGAP2, IQSEC2, IREB2, IRF2, IRF6, IRX4, ISG20, ITFG1, ITGA8, ITGA9, ITGAE, ITGAL, ITGBL1, ITPK1, ITPR1, ITPR2, ITPRID1, ITSN2, JADE2, JADE3, JAKMIP1, JAKMIP2, JAKMIP3, JAZF1, JMJD1C, JPH3, JTB, KANSL1, KANSL1L, KAT6A, KAT7, KATNAL1, KATNAL2, KATNBL1, KAZALD1, KCNA3, KCNAB1, KCNB1, KCNB2, KCND2, KCNH1, KCNH5, KCNH6, KCNH7, KCNH8, KCNIP1, KCNIP4, KCNJ12, KCNJ15, KCNJ16, KCNJ6, KCNK1, KCNK10, KCNMA1, KCNMB1, KCNMB2, KCNN1, KCNQ1, KCNQ2, KCNQ3, KCNQ5, KCNS1, KCNT1, KCNT2, KCTD1, KCTD16, KCTD5, KCTD9, KDELR2, KDM1A, KDM3A, KDM4C, KDM5A, KDM5D, KHDC4, KHDRBS2, KIAA0232, KIAA0319L, KIAA0586, KIAA0825, KIAA1217, KIAA1328, KIAA1549, KIAA1549L, KIAA1958, KIF21B, KIF26B, KIFBP, KIRREL3, KLC1, KLF12, KLF13, KLHL13, KLHL23, KLHL29, KLHL32, KLHL38, KLK12, KLK3, KLRG1, KMO, KMT2A, KMT2C, KMT5B, KNG1, KPNA3, KREMEN1, KRT222, KRT75, KRTAP24-1, KSR2, L2HGDH, L3MBTL4, LACTB, LAIR1, LAMA1, LAMA3, LAMB1, LAMC2, LARGE1, LARP1, LARS2, LCE2D, LCE3E, LCE5A, LDAH, LDLR, LDLRAD3, LHFPL3, LIFR, LILRB1, LIMA1, LIN54, LIN7A, LINGO1, LINGO2, LINS1, LLPH, LMBR1, LMNB1, LMX1A, LMX1B, LNP1, LNPEP, LONP2, LOX, LOXHD1, LOXL1, LPAR3, LPCAT1, LPIN2, LPP, LRBA, LRCH1, LRFN2, LRFN5, LRP1, LRP12, LRP1B, LRP2, LRP4, LRP5, LRRC2, LRRC27, LRRC3B, LRRC41, LRRC4C, LRRC55, LRRC63, LRRC69, LRRC74A, LRRC75A, LRRC8B, LRRN4, LRRTM4, LRSAM1, LSAMP, LSG1, LSS, LTBP3, LUZP1, LUZP2, LVRN, LYPD6B, LYSMD3, LYST, LYZL4, MACC1, MACROD2, MAGED1, MAGI1, MAGI2, MAGI3, MAGIX, MAK, MAMDC2, MAML2, MAML3, MAN1A1, MAN1C1, MAN2A1, MANBA, MAP1B, MAP2K5, MAP2K7, MAP3K13, MAP3K20, MAP3K3, MAP3K5, MAP6, MAP7, MAPK1, MAPK10, MAPKAPK2, MAPRE2, MAST1, MAST4, MATCAP2, MB21D2, MBD5, MBL2, MBNL2, MBTPS1, MC2R, MCC, MCF2L, MCIDAS, MCOLN3, MDFIC, MDGA2, MDH1B, ME3, MECOM, MED12L, MED13, MED13L, MED17, MED23, MED24, MED26, MED27, MEF2C, MEGF11, MEGF9, MEIS2, MEMO1, MET, METTL13, METTL25, METTL8, MFSD6, MGAT4C, MGAT4D, MGAT5B, MGST2, MIB1, MICOS10, MICU2, MIDN, MINAR1, MINDY1, MINDY3, MLC1, MLIP, MLN, MLXIP, MME, MMP1, MMP15, MMP16, MMP19, MMP27, MMRN1, MN1, MNAT1, MOB3B, MON2, MORC2, MORC3, MORN4, MOSMO, MPI, MPPED2, MPZL1, MRC2, MREG, MRGPRX1, MRGPRX3, MRPL48, MRPS22, MRPS23, MRPS28, MRPS35, MSH5, MSN, MSR1, MSRA, MSRB3, MTA1, MTCL1, MTDH, MTG2, MTIF3, MTM1, MTMR8, MTOR, MTR, MTREX, MTUS2, MUC16, MUC21, MUC4, MX2, MYCL, MYD88, MYH6, MYH7, MYL10, MYO15A, MYO16, MYO18A, MYO18B, MYO1E, MYO3A, MYO3B, MYO5A, MYO6, MYO7B, MYOCD, MYORG, MYRIP, MYT1L, N4BP2L2, NAA15, NAA30, NAALADL2, NADK, NADK2, NAGA, NALCN, NALF1, NAP1L1, NAT2, NAV1, NAV2, NAV3, NBEAL1, NCALD, NCAM1, NCAM2, NCAN, NCKAP5, NCOA2, NCOA5, NCOA7, NDE1, NDRG4, NDST4, NDUFA10, NDUFAF2, NEB, NECTIN3, NEGR1, NEK10, NEK3, NELL1, NETO1, NEU3, NEURL1, NEUROD6, NF2, NFIB, NFIC, NFRKB, NFU1, NFX1, NGF, NGFR, NHERF1, NHSL2, NIBAN1, NIN, NKAIN2, NKAIN3, NKD1, NKD2, NKX1-2, NKX2-4, NKX3-1, NLGN1, NLRC5, NLRP1, NLRP3, NLRP7, NMNAT3, NMT1, NNT, NOL4, NOL4L, NOS1, NOS1AP, NOTCH2, NOVA1, NOX3, NOX4, NPAP1, NPAS1, NPFFR1, NPY5R, NR1H2, NR3C2, NR4A1, NR6A1, NRCAM, NRG1, NRG2, NRG3, NRXN1, NRXN3, NSD1, NSMCE1, NT5DC1, NTM, NTNG1, NTRK2, NTRK3, NUCB2, NUDT4, NUDT5, NUMB, NUP153, NUP210L, NUP98, NUS1, NWD1, NWD2, NXN, NXPE2, NXPH1, NYAP2, NYNRIN, OAS2, OCA2, ODAD2, ODF2, OGDHL, OLFM3, OLFM4, OLFML2A, OPCML, OPHN1, OPN1SW, OPRK1, OPRM1, OPRPN, OR10AG1, OR10G3, OR10H1, OR10R2, OR11A1, OR1C1, OR2C3, OR2G6, OR2M3, OR4D1, OR5AK2, OR5H6, OR6C75, OR8U3, OR9Q1, ORC1, ORC4, OSBP, OSBP2, OSBPL10, OSBPL2, OSBPL8, OSBPL9, OSER1, OTOG, OTOGL, OTOL1, OTOP1, OTUD7A, P2RY2, P3H2, PA2G4, PACRG, PACSIN2, PAICS, PAK5, PALM2AKAP2, PANX3, PAPPA, PAPPA2, PAQR5, PARD3, PARD3B, PARL, PARM1, PARP1, PARP15, PARP8, PARVA, PARVB, PASD1, PATJ, PAX3, PAX5, PAX7, PAXBP1, PBX1, PBX3, PBXIP1, PCCA, PCDH11X, PCDH11Y, PCDH15, PCDH19, PCDH7, PCDH9, PCDHA1, PCDHA9, PCID2, PCK1, PCNX2, PCP4, PCSK2, PCSK5, PCYT1A, PDE10A, PDE1C, PDE3A, PDE4A, PDE4B, PDE4D, PDE4DIP, PDE7A, PDGFD, PDIA3, PDIA4, PDIA5, PDK3, PDLIM5, PDPK1, PDPR, PDZD2, PDZD7, PDZRN4, PEBP4, PELI2, PEMT, PEX14, PEX26, PEX5L, PGF, PGS1, PHACTR1, PHACTR3, PHC3, PHF14, PHF20, PHF8, PHLPP1, PHLPP2, PHOSPHO1, PIGK, PIK3AP1, PIK3C2G, PIK3C3, PIK3CB, PIK3R5, PIP, PIP5K1B, PITPNC1, PITPNM2, PITRM1, PKD1L2, PKHD1, PKIB, PKN2, PKNOX2, PLA2G4A, PLA2R1, PLAC1, PLAG1, PLAGL1, PLCE1, PLCG2, PLCH1, PLCL1, PLD5, PLEKHB2, PLEKHG6, PLEKHH1, PLK5, PLPP1, PLXDC2, PLXNA3, PLXNA4, PLXNB3, PMEPA1, PMP22, PMS1, PNLIPRP2, PNMA8B, PNPLA8, PNPO, PODXL, POLD3, POLL, POLN, POLQ, POLR1D, POLR1H, POLR3B, POLR3C, POM121C, POMGNT1, POU2F1, POU2F3, POU6F2, PPARD, PPAT, PPIL4, PPIL6, PPM1F, PPM1H, PPM1L, PPP1CB, PPP1R12A, PPP1R12B, PPP1R13B, PPP1R16B, PPP1R21, PPP1R3A, PPP1R3F, PPP1R3G, PPP2R2A, PPP2R2B, PPP2R2C, PPP2R3A, PPP4R1, PPP4R3B, PPP6R1, PPTC7, PPWD1, PRDM12, PREX2, PRICKLE1, PRKAA2, PRKAR2B, PRKCA, PRKCB, PRKCE, PRKD1, PRKG1, PRKG2, PRKN, PRMT8, PROM1, PRPF39, PRR16, PRRC2C, PRRX1, PRSS1, PRSS12, PRSS3, PRSS38, PRUNE2, PRX, PSAP, PSD3, PSMA1, PSMD1, PSPC1, PTAR1, PTCD2, PTER, PTGES3, PTGIS, PTK2, PTK2B, PTMA, PTPN14, PTPRD, PTPRE, PTPRG, PTPRK, PTPRM, PTPRN2, PTPRQ, PTPRT, PUM3, PVR, PXDN, PXDNL, PYGO1, QDPR, QRFPR, QRICH1, QTMAN, R3HCC1L, R3HDM1, R3HDM2, RAB11FIP4, RAB12, RAB23, RAB27A, RAB2A, RAB31, RAB32, RAB3B, RAB3C, RAB3IP, RAB9B, RABEP1, RABGAP1, RABGAP1L, RABL6, RAD51B, RAD54L2, RAI1, RAI14, RALGAPB, RALYL, RAMP3, RANBP10, RANBP17, RANBP3, RAP1GDS1, RAPGEF5, RAPH1, RASA3, RASD2, RASGEF1B, RASGRF1, RASSF3, RBAK, RBFOX1, RBKS, RBL1, RBM20, RBM25, RBM47, RBM7, RBMS2, RBMY1J, RBP2, RCAN2, RCC2, RCSD1, RDH11, REEP1, RELN, RELT, RERG, RERGL, RET, RETNLB, RFX2, RFX7, RGL4, RGP1, RGS10, RGS18, RGS22, RHAG, RHBDD1, RHOBTB1, RHOV, RIIAD1, RIMBP2, RIMS1, RIMS2, RIN2, RIN3, RIT2, RLF, RMI1, RNASE4, RNF11, RNF13, RNF130, RNF144A, RNF150, RNF213, RNF217, RNF220, RNF32, RNF7, RNFT2, RNGTT, RNLS, RO60, ROBO2, RORA, RORB, ROS1, RPH3A, RPL18A, RPL37, RPL39L, RPRD2, RPRM, RPS10, RPS4Y2, RPS6KC1, RSAD2, RSPH14, RSPH9, RSPO4, RSPRY1, RSRC1, RSRC2, RTN3, RUBCN, RUFY1, RUNX1, RUNX1T1, RXFP1, RXYLT1, RYK, RYR1, RYR2, RYR3, S100A3, S100A7A, S100A8, SACK1A, SAG, SAMD13, SAMSN1, SBF2, SBNO2, SCAI, SCEL, SCMH1, SCN11A, SCN2A, SCN3A, SCP2, SCRN1, SCUBE1, SDC2, SDCCAG8, SDK1, SDK2, SDR16C5, SDSL, SEC14L1, SEC16B, SEC22C, SEC24D, SEC31A, SELPLG, SEMA3D, SEMA3E, SEMA4D, SEMA5B, SEMA6D, SEMG1, SENP7, SERPINA1, SERPINB5, SERPINB7, SETX, SEZ6L, SF3A1, SFXN2, SGCD, SGCZ, SGMS1, SGSM2, SH2B2, SH2D4B, SH3PXD2A, SH3PXD2B, SH3RF3, SH3YL1, SHANK2, SHB, SHC2, SHE, SHISA6, SHQ1, SHROOM2, SHROOM3, SHTN1, SI, SIAH3, SIGLEC6, SIMC1, SIPA1L3, SIRPB1, SIRPG, SKAP2, SKP1, SLAIN1, SLAMF1, SLC10A7, SLC12A9, SLC14A1, SLC14A2, SLC16A10, SLC16A12, SLC16A7, SLC17A8, SLC17A9, SLC18A1, SLC1A2, SLC1A3, SLC22A11, SLC24A2, SLC24A3, SLC24A4, SLC25A1, SLC25A21, SLC25A30, SLC25A31, SLC26A6, SLC28A3, SLC2A10, SLC2A13, SLC30A8, SLC33A1, SLC35F3, SLC38A12, SLC38A2, SLC38A8, SLC39A11, SLC39A7, SLC40A1, SLC41A3, SLC44A5, SLC45A4, SLC4A4, SLC4A8, SLC5A1, SLC5A11, SLC5A5, SLC6A2, SLC6A6, SLC7A14, SLC7A3, SLC8A1, SLC9A6, SLC9A9, SLC9C2, SLCO1B3, SLCO1C1, SLCO2A1, SLCO2B1, SLCO6A1, SLF2, SLIT1, SLIT2, SLIT3, SLITRK1, SMAD2, SMAD9, SMAP1, SMARCA4, SMC5, SMCO4, SMIM14, SMO, SMTN, SMURF2, SMYD3, SNN, SNRPN, SNTB1, SNTG1, SNX13, SNX2, SNX29, SNX33, SOAT2, SORBS2, SORBS3, SORCS1, SORCS2, SORCS3, SOS2, SOX6, SOX7, SP100, SP4, SPACA6, SPAG16, SPATA13, SPATA16, SPATS2L, SPDYA, SPEF2, SPG11, SPIDR, SPINK13, SPINK5, SPOCK1, SPOCK3, SPOP, SPPL3, SPRED2, SPRING1, SPTB, SPTBN1, SPTBN2, SPTBN4, SPTBN5, SRGAP1, SRGAP2, SRGAP3, SRPK2, SRPX, SRPX2, SRRM4, SRSF4, SSBP1, SSH2, ST18, ST3GAL6, ST6GALNAC3, ST6GALNAC5, ST8SIA6, STAC, STAP1, STARD13, STARD3NL, STAT1, STAU1, STAU2, STK10, STK17A, STK32B, STK33, STK39, STK4, STN1, STON1-GTF2A1L, STOX1, STPG2, STRBP, STX12, STX4, STXBP1, STXBP3, STXBP5L, SUCLG2, SUGCT, SULT1A1, SULT1C4, SUMF1, SUPT3H, SVIL, SYBU, SYF2, SYN3, SYNE1, SYNE2, SYNPO2, SYNPR, SYT1, SYT13, SYT14, SYT9, SZRD1, TAC1, TACC1, TACC2, TAFA1, TANC1, TANC2, TAOK3, TARDBP, TAS1R1, TAS2R40, TAX1BP1, TBC1D16, TBC1D19, TBC1D22A, TBC1D30, TBC1D32, TBC1D5, TBCK, TBX1, TCAIM, TCEAL4, TCERG1L, TCF12, TCF15, TCF20, TCF3, TCF4, TCF7, TCTN1, TDRP, TEAD1, TEC, TECPR2, TENM1, TENM2, TENM3, TENM4, TENT4A, TENT4B, TENT5C, TENT5D, TERT, TESMIN, TET2, TET3, TEX11, TEX264, TFAP2D, TG, THEMIS, THOC2, THSD4, THSD7A, THSD7B, TIAM1, TIE1, TIGD6, TJP2, TLE1, TLK1, TMA16, TMC1, TMC3, TMC5, TMCO4, TMED5, TMEM106C, TMEM131, TMEM132C, TMEM132D, TMEM154, TMEM170B, TMEM179, TMEM219, TMEM221, TMEM229A, TMEM245, TMEM266, TMEM40, TMEM43, TMEM45B, TMEM63A, TMEM98, TMLHE, TMPRSS15, TMTC1, TNFAIP3, TNFAIP6, TNFRSF11A, TNFRSF21, TNIK, TNK2, TNKS, TNKS2, TNNI3K, TNR, TNRC6A, TNRC6B, TNS3, TOP1, TOR1AIP2, TOX, TP53BP1, TP53INP2, TP63, TPD52, TPD52L3, TPK1, TPO, TPP2, TPSD1, TRAF3IP2, TRAK1, TRAM2, TRAP1, TRDMT1, TRDN, TRERF1, TRHR, TRIM32, TRIM36, TRIM37, TRIM59, TRIM67, TRIM72, TRIM9, TRMT44, TRPC1, TRPC4, TRPC6, TRPM1, TRPM2, TRPM3, TRPM6, TRPS1, TSGA10, TSHR, TSKS, TSKU, TSNARE1, TSPAN11, TSPAN14, TSPAN8, TTBK1, TTC21B, TTC28, TTC29, TTC39B, TTC39C, TTLL5, TTLL9, TTN, TTYH2, TUB, TUBA1A, TUBA3C, TUBGCP3, TUNAR, TVP23B, TXN, TYK2, UACA, UBAC1, UBAC2, UBAP2, UBAP2L, UBASH3B, UBB, UBE2E2, UBE2O, UBE2QL1, UBE2Z, UBE3D, UBL3, UBOX5, UBR1, UBR4, UBR5, UBTD2, UBXN7, UCMA, UCP3, UGT2A3, UGT2B4, UGT2B7, ULK4, UNC13A, UNC13B, UNC13C, UNC5C, UPK1B, UPK3B, UPP2, UQCRC2, USH2A, USP11, USP2, USP24, USP32, USP34, USP50, USP6NL, USP9X, UTP6, VAPA, VAV2, VAX2, VDR, VEPH1, VEZT, VHL, VIPR2, VMP1, VOPP1, VPS11, VPS13A, VPS13B, VPS13D, VPS16, VPS26A, VPS35L, VPS41, VPS45, VSTM4, VWA2, VWA8, VWC2, VWC2L, VWDE, WAPL, WASF1, WASF3, WDFY4, WDR19, WDR25, WDR27, WDR64, WDR7, WFDC1, WFDC11, WFDC12, WNK2, WNT5B, WNT7B, WNT9B, WWC1, WWOX, WWP1, XIRP2, XK, XKR4, XKR6, XKRX, XPO4, XRCC4, XYLT1, YAP1, YBX1, YPEL2, YTHDF3, YY1, YY2, ZBBX, ZBED8L, ZBTB17, ZBTB20, ZBTB7C, ZC2HC1A, ZC3H7A, ZCCHC4, ZDHHC18, ZDHHC20, ZDHHC8, ZFAT, ZFHX4, ZFP30, ZFP36L1, ZFPM2, ZFR2, ZFYVE9, ZHX3, ZMAT4, ZMYM2, ZMYM5, ZMYND11, ZNF148, ZNF175, ZNF20, ZNF233, ZNF235, ZNF236, ZNF25, ZNF250, ZNF274, ZNF28, ZNF317, ZNF33A, ZNF343, ZNF345, ZNF354A, ZNF385B, ZNF385D, ZNF407, ZNF420, ZNF429, ZNF438, ZNF48, ZNF500, ZNF536, ZNF540, ZNF549, ZNF655, ZNF669, ZNF678, ZNF683, ZNF713, ZNF728, ZNF737, ZNF765, ZNF766, ZNF775, ZNF777, ZNF783, ZNF791, ZNF804A, ZNF804B, ZNF831, ZNF891, ZPLD1, ZPR1, ZRANB3, ZSCAN16, ZSCAN5A, ZSWIM5, ZSWIM6, ZWILCH, ZZZ3
